Source: Rummagene, which extracts columns of genes from supplementary tables. Genes are given as human symbols even where the study used another organism, and not in the table's order.

Genes (89): ACP3 ACTG2 AGR2 APOBEC3B APOD ASPN ATP1B1 AZGP1 C7 CA12 CDH1 CDH17 CEACAM5 CEACAM6 CHGA CHI3L1 CLDN18 CLU COL11A1 CXCL14 CYP17A1 DLK1 EPCAM ESR1 FABP1 FABP4 GATA3 GCG GFAP GJA1 GPM6B GPX3 GREM1 HBB ID4 IGFBP2 IGFBP7 ISL1 JCHAIN KLK2 KLK3 KRT13 KRT14 KRT15 KRT19 KRT20 LGALS4 LUM MGP MMP1 MMP12 MMP3 MSMB NKX3-1 NPTX2 NPY1R PCDH7 PCP4 PEG3 PI15 PIGR PLA2G2A POSTN PRRX1 PTGDS PTN RPS11 RPS4Y1 S100A2 S100A8 S100P SCGB2A2 SERPINA3 SERPINB3 SFN SFRP1 SFTPB SLC3A1 SPINK1 SPP1 SST SULT2A1 TACSTD2 TG TH TM4SF4 TSPAN8 TYRP1 VEGFA
Column: 12967_2019_2082_MOESM2_ESM.docx-0-Table_S2_List_of_90_Candidate_Genes
Caption: Zhejiang University (Hangzhou, China) and Fudan University Shanghai Cancer Center (Shanghai, China). Between January **2**  Additional file 2: Table S2. List of 90 candidate genes

Paper: PMC6771090
